Paper: PMC11538862
Gene lists read by software from the paper's tables and supplementary files (Rummagene). Names were converted to human gene symbols, whatever the organism studied; row order is not kept.

Column: mmc2.xlsx-Merge-Gene_name
Genes (2486): AAAS, AAGAB, AAK1, AARS1, AARS2, ABCA4, ABCA5, ABCD3, ABCF3, ABHD2, ABHD8, ABL1, ABTB2, ACAD8, ACAP3, ACBD3, ACD, ACIN1, ACLY, ACOX1, ACOX3, ACSL3, ACTB, ACTG1, ACTL6A, ACTN1, ACTR2, ACTR3, ACTR3C, ACVR1, ACVR1C, ACVR2B, ADAM10, ADAM11, ADAMTSL5, ADAT3, ADD3, ADGRA2, ADIPOR1, ADISSP, ADK, ADPGK, ADRA1D, ADRA2B, AEN, AFF1, AFP, AGBL3, AGL, AGPAT1, AGPS, AHCTF1, AHCY, AHCYL1, AHCYL2, AHDC1, AHNAK, AHRR, AHSA1, AIFM3, AIRIM, AJUBA, AK2, AKAP1, AKAP10, AKAP17A, AKTIP, ALDH1B1, ALDH2, ALDOA, ALG1, ALG3, ALMS1, AMN, ANAPC13, ANAPC5, ANGEL2, ANK1, ANKIB1, ANKLE2, ANKRD17, ANKRD27, ANKRD28, ANKRD30BL, ANKRD46, ANKRD50, ANKRD60, ANKS1A, ANTXR2, AP2A2, AP3B1, AP3M2, AP3S2, AP4S1, APAF1, APBB2, APC2, APCDD1, APEH, APH1A, APOH, APOLD1, APOM, APRT, AQP11, ARAF, ARF3, ARF6, ARFGEF1, ARFGEF2, ARFIP1, ARFRP1, ARHGAP12, ARHGAP18, ARHGAP32, ARHGAP45, ARHGAP5, ARHGDIA, ARHGEF1, ARHGEF12, ARHGEF2, ARHGEF25, ARID1A, ARID1B, ARID3A, ARID4B, ARIH1, ARK2N, ARL14EP, ARL5A, ARL6IP6, ARMC5, ARPC2, ARPP19, ARRDC2, ASAH1, ASB7, ASCC1, ASCL2, ASH1L, ASL, ASPSCR1, ASXL1, ATAD2, ATAD2B, ATE1, ATF1, ATF4, ATF7, ATG101, ATG16L2, ATG4B, ATG5, ATG9B, ATIC, ATL2, ATOSA, ATP11A, ATP13A3, ATP23, ATP2B1, ATP5F1A, ATP5F1E, ATP6V0D1, ATP6V1H, ATP8B3, ATR, ATXN1, ATXN2, ATXN2L, ATXN7L2, ATXN7L3, AUP1, AURKB, AVL9, AXIN2, AZI2, AZIN1, B3GALNT2, B3GNT2, B3GNT8, B4GALNT1, B4GALT5, BAIAP3, BAK1, BAX, BAZ1B, BAZ2A, BAZ2B, BBC3, BBS10, BCAR1, BCAS3, BCKDK, BCL2L1, BCL2L11, BCL2L12, BCL2L2, BCL9L, BCORL1, BECN1, BFAR, BFSP1, BHLHE40, BICD2, BICDL1, BICRAL, BIN1, BIRC5, BIRC6, BLOC1S4, BLOC1S6, BMP1, BMS1, BORCS6, BORCS8-MEF2B, BPHL, BRAF, BRD10, BRD2, BRD3OS, BRMS1, BRPF1, BRWD1, BTAF1, BTF3, BTF3L4, BZW1, C10orf143, C10orf67, C14orf93, C16orf95, C18orf21, C19orf25, C19orf73, C1GALT1, C1QTNF12, C1orf159, C1orf174, C1orf35, C1orf50, C2CD5, C2orf42, C5, C5orf22, C6orf120, C6orf136, C6orf62, C7orf25, C8orf33, C8orf58, C8orf76, C8orf82, CA11, CAB39L, CABLES2, CACNA1B, CACNB3, CACTIN, CACUL1, CALCOCO2, CALM1, CALM2, CALM3, CALU, CAMK1, CAMLG, CAMSAP2, CAND1, CANX, CAP1, CAPG, CAPN1, CAPRIN1, CAPZA2, CARHSP1, CARM1, CARS1, CARS2, CASC3, CASKIN1, CASKIN2, CASP2, CAT, CAVIN1, CBX1, CBX3, CBX4, CBY1, CCAR2, CCDC102A, CCDC106, CCDC137, CCDC142, CCDC183, CCDC24, CCDC38, CCDC40, CCDC42, CCDC47, CCDC57, CCDC71, CCDC8, CCDC82, CCDC88A, CCDC88B, CCDC93, CCDC97, CCM2, CCNB1, CCNF, CCNG2, CCNI, CCNL1, CCNT2, CCT2, CCT4, CCT5, CCT7, CD151, CD164, CD2AP, CD2BP2, CD302, CD34, CD7, CD72, CDC14B, CDC25B, CDC27, CDC34, CDC42BPA, CDC42BPG, CDC42SE2, CDC5L, CDC7, CDCA2, CDCA5, CDCA7, CDCA8, CDH23, CDHR3, CDHR5, CDK10, CDK14, CDK18, CDK4, CDK5RAP1, CDK5RAP3, CDK6, CDK9, CDKN1A, CDKN2C, CDKN3, CDS1, CDV3, CEBPB, CELSR2, CENPA, CEP104, CEP112, CEP170B, CEP350, CEP41, CERKL, CERS2, CFAP20, CFAP410, CFAP43, CFAP69, CHCHD1, CHD4, CHGB, CHMP1A, CHMP1B, CHMP4B, CHN2, CHP1, CHTOP, CIAO2B, CIAO3, CIAPIN1, CIMAP1B, CIRBP, CIT, CITED2, CKAP2L, CLASRP, CLEC16A, CLIC4, CLIC5, CLNS1A, CLPB, CLPX, CLSPN, CLTC, CLTCL1, CMC1, CMC2, CMIP, CMTM3, CMTR1, CMTR2, CNBP, CNIH2, CNKSR3, CNNM2, CNOT2, CNOT6, CNP, CNPY3, CNTN5, CNTNAP1, CNTNAP2, CNTRL, COA6, COL12A1, COL6A1, COL9A3, COLEC11, COMT, COPS2, COPS6, COPZ1, COQ4, COQ8A, COQ8B, CORO1C, CORO7, COTL1, COX17, COX4I2, COXFA4L2, CPEB4, CPNE1, CPPED1, CPQ, CPS1, CPSF2, CPSF7, CPT1A, CPT2, CRABP2, CRCP, CRLF3, CRYAA, CRYM, CS, CSAD, CSDE1, CSE1L, CSMD3, CSNK1D, CSNK1G1, CSNK1G2, CSNK2A1, CSNK2B, CSRNP1, CSRNP2, CST3, CTCFL, CTDSP1, CTDSP2, CTF1, CTIF, CTNNA1, CTNNB1, CTSA, CTSZ, CUBN, CUEDC1, CUL2, CUL5, CUL7, CUL9, CUX1, CXADR, CXXC5, CYB5R4, CYBA, CYGB, CYP11A1, CYP20A1, CYP51A1, CYP8B1, CYREN, CYRIB, CYTH2, CZIB, DAO, DAP3, DARS1, DBI, DBN1, DCAF15, DCAF17, DCAF4, DCAF5, DCAF7, DCAF8, DCDC2, DCLRE1B, DCLRE1C, DCP1B, DCPH1, DCTD, DCUN1D4, DCUN1D5, DDAH2, DDI2, DDIT4, DDOST, DDR1, DDX1, DDX21, DDX39A, DDX3X, DDX41, DDX42, DDX5, DDX50, DDX54, DDX55, DDX59, DEAF1, DEGS2, DENND4A, DENND5B, DEPP1, DERL1, DESI1, DFFB, DGAT2, DGKE, DGKH, DHDDS, DHRS3, DHX35, DHX37, DIAPH1, DIDO1, DIMT1, DIP2A, DISP2, DLG1, DLK2, DLST, DLX1, DLX2, DLX4, DMAP1, DMXL2, DNAH14, DNAJA1, DNAJA2, DNAJB12, DNAJB14, DNAJB5, DNAJB9, DNAJC16, DNAJC17, DNAJC28, DNAJC7, DNLZ, DNM1L, DNMT1, DNMT3A, DNTTIP1, DOCK10, DOCK4, DOCK6, DOHH, DOLPP1, DPM3, DPP8, DPP9, DPY19L4, DRAP1, DRG2, DSE, DSTN, DSTYK, DTNBP1, DUS1L, DUS3L, DUSP1, DUSP10, DUSP12, DUSP22, DVL1, DVL2, DYNLRB1, DYNLT1, E2F2, E2F6, EAF1, EBAG9, ECD, ECHDC2, ECHS1, EDEM1, EDEM3, EEF1A1, EEF1D, EEF2K, EFCAB13, EFCAB14, EFNA1, EGFL7, EGLN2, EGLN3, EGR1, EHBP1, EHMT2, EIF1, EIF1B, EIF2AK1, EIF2AK3, EIF2B4, EIF2D, EIF3A, EIF3H, EIF3J, EIF3M, EIF4A1, EIF4A2, EIF4EBP1, EIF4G2, EIF6, ELF2, ELFN1, ELL2, ELMOD2, ELP2, EMC3, EML6, ENC1, ENDOV, ENG, ENKD1, ENO1, ENO2, ENO3, ENPP7, ENTREP3, EPC1, EPC2, EPDR1, EPHA2, EPHB3, EPHB4, EPM2A, EPOR, EPPK1, EPS15, EPS8L2, ERBB3, ERF, ERG, ERGIC3, ERLEC1, ERMARD, ERRFI1, ESRRA, ETF1, ETFA, ETS2, ETV2, ETV4, EVA1B, EWSR1, EXD3, EXOC2, EXOG, EXOSC3, EXOSC6, EXPH5, EXTL1, EYA4, EZH1, F11R, FAAP100, FADS2, FAM110D, FAM117B, FAM120B, FAM133B, FAM13C, FAM167B, FAM222A, FAM222B, FAM53C, FANCC, FANCD2, FARS2, FASN, FASTK, FASTKD4, FAT1, FBXL12, FBXO11, FBXO22, FBXO31, FBXO41, FBXO45, FBXO46, FBXO5, FBXO6, FBXW2, FBXW4, FCHO2, FEM1C, FERMT3, FGFR3, FGFR4, FGFRL1, FGGY, FIBP, FIZ1, FKBP1B, FKBP4, FLCN, FLNC, FLOT1, FLT1, FMC1-LUC7L2, FMNL2, FMO2, FNIP2, FOSL1, FOSL2, FOXF2, FOXH1, FOXJ1, FOXJ2, FOXJ3, FOXK1, FOXN2, FOXO3, FOXRED1, FRAT1, FRS3, FSIP1, FTCD, FUOM, FUS, FUT6, FUT7, FXN, FXYD7, FYN, FYRD1, FZD1, FZD2, G2E3, G3BP1, GAB2, GABARAP, GABPB1, GAD1, GADD45B, GALK2, GALNT7, GAMT, GAN, GAPDH, GAS2L3, GATA5, GATAD1, GATAD2A, GATAD2B, GBA1, GBE1, GCC1, GCDH, GCFC2, GCHFR, GCLC, GDF15, GDI1, GDI2, GDPD3, GFI1B, GFOD1, GGNBP2, GHR, GID4, GIMAP6, GINM1, GIPC1, GLG1, GLI4, GLIS3, GLO1, GLRX5, GLYATL3, GMNN, GMPR2, GMPS, GNB2, GNRHR, GNS, GOLGA2, GOLGA4, GOLIM4, GORASP2, GOSR2, GPATCH1, GPATCH2L, GPBP1, GPI, GPR108, GPR137, GPR161, GPRC5C, GPSM1, GPX4, GRB2, GRID1, GRIN2A, GRK6, GSDMD, GSE1, GSK3B, GSPT1, GSTK1, GSTO2, GSTP1, GTF2A1, GTF2H3, GTPBP10, GUSB, GYS1, H1-0, H1-10, H1-2, H1-4, H2AC6, H2AC7, H2AX, H2AZ2, H3C10, H3C2, H4C2, H4C5, HABP4, HAPLN3, HAUS2, HAUS4, HBP1, HCFC2, HCRTR1, HDAC10, HDAC11, HDAC2, HDAC5, HDDC2, HDGF, HDHD3, HDIP1, HDLBP, HECTD1, HECTD2, HELZ2, HEMK1, HERC1, HERC4, HERC5, HERPUD1, HERPUD2, HES1, HES3, HES4, HES6, HEXD, HEXIM1, HFE, HGS, HGSNAT, HIBADH, HIF1A, HIF1AN, HINT3, HIPK1, HIPK3, HIRIP3, HIVEP1, HIVEP2, HJURP, HMG20B, HMGA1, HMGCS1, HMGN2, HMGN4, HMMR, HNRNPA2B1, HNRNPA3, HNRNPAB, HNRNPD, HNRNPF, HNRNPH3, HNRNPK, HNRNPL, HNRNPLL, HNRNPR, HNRNPU, HNRNPUL1, HNRNPUL2, HOMEZ, HOOK2, HPDL, HPS1, HPSE, HRH3, HSBP1, HSD11B1L, HSD17B8, HSP90AB1, HSPA1L, HSPB1, HSPB7, HSPE1, HUS1, IARS1, ICE2, ID1, ID2, IDI1, IDNK, IDUA, IFFO2, IFNAR1, IFRD1, IFT88, IGF1R, IGF2BP1, IGF2BP2, IGHMBP2, IL4I1, ILF3, ING2, ING3, INHBB, INTS1, INTS10, INTS3, IPO11, IPO13, IQANK1, IQSEC1, IRF1, IRF2, IRF7, ISG20, ISLR2, ISOC2, IST1, ISYNA1, ITCH, ITGB3, ITGB4, ITM2C, ITPRID2, IVNS1ABP, IZUMO4, JADE2, JAGN1, JARID2, JCAD, JDP2, JMJD1C, JMJD7-PLA2G4B, JUN, JUNB, JUND, KANSL1, KAT2B, KAT5, KAT6B, KAT8, KATNA1, KCNH3, KCNH6, KCNK15, KCNMB2, KCNQ2, KCTD10, KCTD15, KCTD2, KCTD5, KCTD7, KDM4B, KDM5A, KDM5B, KDM7A, KGD4, KHDRBS1, KHSRP, KIAA0232, KIAA1143, KIAA1191, KICS2, KIDINS220, KIF14, KIF16B, KIF18B, KIF21A, KIF22, KIF3A, KIN, KLF16, KLF9, KLHDC3, KLHDC4, KLHL11, KLHL23, KLHL26, KLLN, KMT2A, KMT2B, KMT2D, KMT2E, KMT5A, KMT5B, KMT5C, KNOP1, KPNA2, KPNB1, KRCC1, KREMEN2, KRT19, KRT8, KYAT3, L3MBTL1, LAMA5, LAMB2, LAMC1, LAMTOR2, LAMTOR4, LANCL2, LAPTM4B, LARP1, LASP1, LATS1, LBX2, LCA5, LCMT2, LCN12, LCNL1, LDAH, LDB1, LDHA, LEMD3, LENG1, LENG9, LHX6, LIAS, LIMD2, LIMS1, LIN28B, LIN54, LIN7C, LMAN2, LMNA, LMO4, LNPEP, LPO, LRCH4, LRMDA, LRP1, LRP10, LRP2, LRP6, LRP8, LRPPRC, LRRC24, LRRC3B, LRRC41, LRRC45, LRRC59, LRRC8A, LRRC8B, LRRFIP2, LRSAM1, LSR, LTAP1, LTB, LTBP4, LTO1, LTV1, LYL1, LYNX1, LYPLA2, LYRM1, LZIC, LZTS3, MACF1, MAD2L1BP, MAGEF1, MAK, MAML1, MAML3, MAN2C1, MANBAL, MANF, MAP1B, MAP2K2, MAP2K3, MAP3K10, MAP3K13, MAP4K4, MAPK1IP1L, MAPKAP1, MAPKAPK3, MAPKAPK5, MAPRE2, MAPT, MAT2B, MAVS, MAZ, MBD6, MBNL1, MC1R, MCCC2, MCM3AP, MCM4, MCM7, MCOLN1, MCRIP1, MDGA1, MDH1, MDH2, MDK, MDM4, MEA1, MEAK7, MECR, MED13, MED15, MED23, MED26, MED29, MEF2A, MEF2D, MEGF6, MEGF9, MEIS2, MELTF, MEMO1, MEN1, MEPCE, MERTK, METAP1, METTL21A, METTL23, METTL25, METTL27, METTL2B, METTL9, MFAP3L, MFN2, MFSD11, MFSD12, MFSD8, MGAT5B, MIA2, MIA3, MICA, MICALL2, MIDN, MIEF2, MIF, MIF4GD, MIGA1, MKLN1, MKNK2, MLEC, MLLT10, MLXIPL, MMD, MMP11, MMP15, MMS19, MNMIP1, MNT, MNX1, MOB1A, MOB4, MOCS1, MON2, MORF4L1, MOV10, MPHOSPH10, MPHOSPH9, MPPE1, MRGBP, MROH8, MRPL11, MRPL19, MRPL20, MRPL23, MRPL33, MRPL36, MRPL39, MRPL4, MRPL40, MRPL48, MRPL58, MRPL9, MRPS26, MRPS34, MRPS35, MRPS5, MRPS7, MRTFA, MRTFB, MRTO4, MSH2, MSH5, MSI2, MSLN, MSR1, MSRB1, MSRB2, MTA3, MTCH1, MTCH2, MTCL2, MTDH, MTF1, MTF2, MTG2, MTHFD1L, MTIF3, MTMR12, MTMR4, MTMR9, MTR, MTRR, MUL1, MXI1, MYADML2, MYBL2, MYL10, MYL12B, MYL6B, MYMK, MYO18A, MYO19, MYO1D, MYO9B, MZT1, MZT2B, N4BP2, NAA40, NAA50, NAALADL2, NABP2, NACC2, NADK, NADK2, NAP1L4, NAPEPLD, NAT9, NATD1, NBEAL2, NBN, NBPF1, NCALD, NCAPG2, NCBP2, NCDN, NCLN, NCOA2, NCOA4, NCOA5, NDC1, NDE1, NDST2, NDUFA10, NDUFAF2, NDUFAF3, NDUFB2, NDUFC1, NDUFC2, NECTIN2, NEIL1, NEIL2, NEK8, NELFA, NEU1, NF1, NFAT5, NFE2L1, NFE2L2, NFIA, NFIC, NFKBID, NFRKB, NFYA, NFYB, NFYC, NHERF2, NINJ1, NIP7, NIPBL, NKAIN1, NKD1, NKX3-1, NLK, NLRP6, NMNAT3, NMUR2, NNT, NOL4L, NOL7, NOP14, NOP53, NOP56, NOSIP, NOTCH1, NOTUM, NPAS3, NPBWR2, NPC1, NPM1, NPTN, NR1D1, NR1H2, NR2C2, NR2F6, NR3C1, NR4A2, NR4A3, NRBF2, NRDC, NRDE2, NRN1, NSD3, NSFL1C, NSL1, NSMCE1, NSMCE2, NSMF, NTAN1, NTMT1, NUAK2, NUB1, NUCKS1, NUCLEOLIN, NUDCD3, NUDT1, NUDT17, NUDT3, NUFIP2, NUP153, NUP155, NUP37, NUP42, NUP62, NUP93, NUP98, NXT1, OAZ1, OGA, OGDHL, OGFR, OGT, OPLAH, OPN3, OR10R2, OR1F1, OR2V2, OR6J1, ORMDL3, OSBPL6, OSBPL8, OSBPL9, OSGIN1, OSMR, OTOF, OTUB1, OTX1, P2RY11, P3H3, P4HA1, PA2G4, PAAF1, PACRG, PACSIN3, PAFAH1B3, PAFAH2, PAGR1, PAK1, PAK2, PAK4, PALB2, PAN3, PANK3, PARD6B, PARK7, PARL, PARN, PATL1, PAXBP1, PAXIP1, PBLD, PCBP2, PCDH1, PCF11, PCGF1, PCGF2, PCGF3, PCIF1, PCK2, PCM1, PCMTD1, PCNP, PCNX1, PCSK6, PCYT2, PDCD2, PDCD2L, PDCD4, PDCD6IP, PDE12, PDE2A, PDE4A, PDE4C, PDF, PDGFA, PDK2, PDLIM7, PDP2, PDRG1, PDXK, PELP1, PEX3, PFDN4, PFKL, PGD, PGM3, PGP, PGPEP1, PGRMC2, PHACTR4, PHB2, PHF10, PHF12, PHF13, PHF20, PHF21A, PHF23, PHF3, PHIP, PHPT1, PHRF1, PHYHIPL, PIAS3, PICALM, PIEZO1, PIGC, PIGM, PIGP, PIGU, PIGZ, PIK3CD, PIK3R3, PIM1, PIP5KL1, PITPNM2, PITX1, PIWIL4, PKM, PKMYT1, PKN1, PKNOX1, PKP4, PLCD3, PLCG1, PLD6, PLEKHB2, PLEKHF2, PLEKHG2, PLEKHG5, PLEKHO1, PLIN3, PLK1, PLK3, PLS1, PLXDC2, PLXNA1, PLXNB2, PMM2, PMS1, PMVK, PNMT, PNPLA6, PNPLA8, POC1B, POGZ, POLD1, POLDIP2, POLG, POLI, POLR1B, POLR1G, POLR2A, POLR2D, POLR2E, POLR3D, POLR3G, POMK, POMP, POMT2, POP4, POP5, POR, POU2F1, PPA1, PPCS, PPDPF, PPFIA3, PPHLN1, PPIA, PPIB, PPIH, PPIL1, PPIL4, PPL, PPM1E, PPM1K, PPM1L, PPP1CB, PPP1CC, PPP1R18, PPP1R35, PPP1R37, PPP1R3E, PPP1R9B, PPP2CA, PPP2CB, PPP2R1A, PPP2R2A, PPP2R5A, PPP2R5C, PPP3CB, PPP3CC, PPP4R2, PPP4R3A, PPP4R3B, PPP6R1, PPT2, PRDM10, PRDM6, PRDX2, PRDX6, PRICKLE4, PRKACA, PRKAG1, PRKAR1A, PRKAR1B, PRKCB, PRKCZ, PRKD2, PRKD3, PRKRIP1, PRMT2, PRMT3, PROCR, PRP4K, PRPF38B, PRPF40A, PRPF6, PRR14, PRR14L, PRR7, PRRC2A, PRRC2B, PRSS38, PRX, PSAP, PSCA, PSD2, PSEN1, PSIP1, PSMB1, PSMB10, PSMD11, PSMD12, PSMD3, PSMD4, PSMD7, PSME3, PSMF1, PSRC1, PTBP1, PTBP2, PTGES2, PTGES3, PTGR3, PTK2, PTK6, PTMA, PTP4A1, PTP4A3, PTPN1, PTPN12, PTPN4, PTPRS, PTPRU, PURA, PURB, PXDC1, PYCR3, PYDC2, PYGB, R3HDM2, RAB10, RAB11A, RAB11FIP5, RAB14, RAB1A, RAB22A, RAB23, RAB26, RAB33B, RAB40C, RAB43, RAB5A, RAB5B, RAB5C, RAB7A, RABAC1, RABEP1, RABGAP1, RABGGTA, RABIF, RAD1, RAD21L1, RAD23A, RAD50, RAD51, RAD51AP2, RAD51D, RAD54B, RAD54L, RAI1, RAI14, RALA, RALB, RALBP1, RALGAPA2, RALY, RANBP3, RANGAP1, RAP1GAP, RAP2C, RARA, RARRES2, RASA1, RASSF4, RASSF7, RAVER1, RAVER2, RBCK1, RBL1, RBM14, RBM15, RBM19, RBM28, RBM34, RBM38, RBM39, RBM4, RBM43, RBM45, RBM4B, RBM7, RBPJ, RBPJL, RBPMS, RBSN, RC3H1, RC3H2, RCAN1, RCAN3, RCC1L, RCOR1, RCOR2, RCOR3, RDH13, REEP3, REL, RELL2, RELN, REPIN1, REPS1, RER1, REST, REV3L, REX1BD, REXO1, REXO4, RFWD3, RFX1, RGL2, RGS19, RGS9, RHBDD2, RHBDF1, RHBDL1, RHOBTB3, RHOF, RIC8B, RIF1, RILPL1, RING1, RIOK1, RMDN2, RNASEH2C, RNASET2, RNF114, RNF125, RNF13, RNF138, RNF182, RNF187, RNF207, RNF213, RNF224, RNF4, RNF40, RNF41, RNF44, RNF6, RNF7, RNF8, RNH1, RNPEPL1, ROCK2, ROMO1, ROR1, RPL15, RPL18A, RPL19, RPL23A, RPL3, RPL36, RPL5, RPL8, RPLP0, RPLP1, RPLP2, RPP21, RPP40, RPRD1A, RPRD1B, RPS10, RPS12, RPS14, RPS15, RPS16, RPS19, RPS19BP1, RPS2, RPS20, RPS21, RPS23, RPS25, RPS26, RPS3A, RPS5, RPS6KA2, RPS6KA3, RPS7, RREB1, RRM2, RRP8, RSBN1L, RSF1, RSPH3, RSPRY1, RSU1, RTEL1, RTF2, RTN2, RTN4, RTTN, RUFY2, RUNX2, RUNX3, RUSC1, RUSF1, RWDD1, RXRA, RYR1, S100PBP, SAAL1, SACK1A, SAE1, SAMD10, SAMD14, SAP130, SAP18, SAR1B, SART1, SASH1, SATB2, SBK2, SBNO2, SCAF1, SCAF11, SCAF4, SCAF8, SCAMP1, SCAMP2, SCAND1, SCAP, SCARB1, SCGB1C1, SCLY, SCO2, SCRN2, SCYL2, SDC4, SDHAF1, SDR39U1, SEC23A, SEC62, SEC63, SECISBP2L, SECTM1, SELENOM, SELENOW, SEMA3B, SEMA4C, SEMA6B, SENP1, SENP3, SERGEF, SERINC2, SERP1, SERPINB1, SERTAD2, SETD1A, SETD6, SETX, SF3A2, SF3A3, SFN, SFXN5, SH2B1, SH2B3, SH2D3C, SH2D4A, SH3BGRL3, SH3BP1, SH3BP5, SH3PXD2B, SHARPIN, SHC2, SHH, SHKBP1, SIAH2, SIK3, SIN3A, SIRT5, SIVA1, SIX5, SKIC2, SKIDA1, SLBP, SLC11A2, SLC12A4, SLC12A9, SLC16A9, SLC17A9, SLC1A4, SLC1A5, SLC22A23, SLC22A31, SLC22A4, SLC22A7, SLC24A1, SLC25A10, SLC25A16, SLC25A22, SLC25A29, SLC25A3, SLC25A36, SLC25A37, SLC25A38, SLC25A42, SLC25A46, SLC25A51, SLC25A6, SLC27A5, SLC29A1, SLC2A1, SLC2A11, SLC2A4RG, SLC30A1, SLC30A3, SLC35A3, SLC35B2, SLC35B3, SLC35B4, SLC35D4, SLC35E1, SLC35E2B, SLC37A4, SLC38A1, SLC38A2, SLC38A9, SLC39A3, SLC39A4, SLC43A1, SLC48A1, SLC4A2, SLC5A6, SLC67A1, SLC7A5, SLC7A6, SLC9C2, SLF2, SLMAP, SLX9, SMAD6, SMARCE1, SMCHD1, SMG7, SMG9, SMIM1, SMIM13, SMIM14, SMIM15, SMIM24, SMOX, SMYD2, SNAI3, SNAPC5, SND1, SNF8, SNRNP35, SNRNP70, SNRPA1, SNX1, SNX16, SNX17, SNX29, SNX3, SNX9, SOCS1, SOCS3, SOCS5, SOD1, SOD2, SORBS3, SORCS3, SOX5, SOX6, SP2, SP3, SP4, SPACA9, SPAST, SPATA2L, SPATA31H1, SPATA6, SPG11, SPG7, SPHK1, SPHK2, SPNS1, SPON2, SPOP, SPOPL, SPPL3, SPRED1, SPRED2, SPRY2, SPRY4, SPSB2, SPTLC1, SQSTM1, SRBD1, SRC, SRCIN1, SRRM2, SRRT, SRSF1, SRSF10, SRSF3, SRSF6, SSBP2, SSBP4, SSH2, SSH3, SSR3, SSRP1, ST3GAL1, ST3GAL2, STAG1, STAG3, STAM2, STAP2, STARD3, STARD7, STARD9, STAT1, STAT3, STAT5B, STC2, STEAP3, STIL, STIP1, STK10, STK11IP, STK38, STK4, STMN1, STMN3, STMP1, STRADA, STRAP, STRIP2, STRN3, STX16, STX18, STX6, STYXL1, SUB1, SUDS3, SULT2B1, SUMO2, SUMO3, SUPT3H, SUPT4H1, SURF1, SURF6, SVOPL, SWI5, SYCE3, SYCP2, SYNCRIP, SYNGAP1, SYNGR2, SYNJ2, SYP, SYT17, SYT5, SYTL1, SYVN1, TAC4, TACC3, TADA3, TAF15, TAF1B, TAF1C, TAF1D, TAF3, TAF6L, TANC1, TANGO6, TANK, TAOK1, TARBP1, TARBP2, TARDBP, TBC1D1, TBC1D14, TBCC, TBCE, TBL3, TBPL1, TBX6, TCAF1, TCAIM, TCEA1, TCEA3, TCEANC2, TCF25, TCF3, TCIRG1, TDO2, TDP2, TEAD3, TECTA, TENT2, TENT4B, TEPSIN, TERT, TESC, TESK2, TET1, TEX10, TFEB, TFG, TGFB1, TGFBR3, TGIF1, TGIF2, TGOLN2, TH, THOC1, THRA, THRB, THUMPD2, TIAM2, TICAM1, TIMM17A, TIMM29, TJP3, TK1, TLE2, TLE3, TM9SF1, TMA16, TMBIM4, TMC6, TMCO6, TMED2, TMEM115, TMEM120A, TMEM127, TMEM143, TMEM147, TMEM17, TMEM177, TMEM179B, TMEM181, TMEM203, TMEM217, TMEM219, TMEM222, TMEM230, TMEM231, TMEM242, TMEM244, TMEM248, TMEM25, TMEM260, TMEM263, TMEM267, TMEM278, TMEM33, TMEM41A, TMEM41B, TMEM45A, TMEM52, TMEM63A, TMEM87B, TMEM88, TMEM9, TMEM94, TMPO, TMPRSS15, TNFAIP1, TNFAIP3, TNFRSF10B, TNFRSF12A, TNFRSF14, TNFRSF21, TNFRSF9, TNNC2, TNNI2, TNNT1, TNPO1, TNRC18, TOB1, TOB2, TOMM22, TOMM40, TOMM5, TOMM6, TOR3A, TP53I13, TP53I3, TP53INP1, TP53INP2, TP73, TPD52L2, TPM1, TPR, TPRG1L, TPT1, TRA2B, TRADD, TRAF4, TRAF6, TRAPPC12, TRAPPC8, TRDMT1, TRIAP1, TRIB1, TRIB3, TRIM13, TRIM24, TRIM37, TRIM39, TRIM41, TRIM47, TRIM65, TRIM67, TRIM68, TRIM7, TRIM8, TRIP10, TRIP12, TRMT6, TRMT61A, TRMT61B, TRMU, TRNAU1AP, TRNP1, TRPC4AP, TRPM4, TRPT1, TRPV3, TRRAP, TRUB2, TSC1, TSC22D4, TSKU, TSN, TSPAN4, TSPOAP1, TSTD2, TTBK1, TTBK2, TTC13, TTC27, TTC29, TTC3, TTC4, TTC6, TTI1, TTYH1, TTYH3, TUBA1C, TUBB, TUBB2A, TUBB4B, TUT4, TUT7, TXNIP, TXNL1, TYK2, TZMP1, UAP1L1, UBALD1, UBALD2, UBAP2L, UBB, UBC, UBE2A, UBE2B, UBE2D2, UBE2D3, UBE2E1, UBE2G2, UBE2H, UBE2I, UBE2R2, UBE2W, UBFD1, UBIAD1, UBQLN4, UBR2, UBR4, UBR5, UBR7, UBTF, UCHL3, UCKL1, UFD1, UGDH, UGGT1, UGP2, UIMC1, ULK1, ULK4, UNC119, UNC13A, UNC5CL, UNKL, UQCC2, UQCC4, USB1, USE1, USO1, USP1, USP14, USP15, USP22, USP35, USP39, USP42, USP6NL, USPL1, UTP4, UTS2B, VAC14, VANGL2, VASP, VAX2, VDAC2, VEGFA, VEZF1, VGF, VIPR1, VOPP1, VPS35, VPS37A, VPS8, VPS9D1, VRK2, VSIG10, VTI1A, VWA1, VWA7, WAC, WARS1, WASHC4, WASL, WBP4, WDR27, WDR3, WDR37, WDR4, WDR45B, WDR59, WDR6, WDR74, WIPI1, WT1, WWOX, WWP1, WWP2, XAB2, XIAP, XKR7, XPA, XPO5, XPO7, XPOT, XRCC3, XXYLT1, XYLT2, YES1, YPEL2, YPEL5, YTHDC1, YTHDC2, YWHAB, YWHAH, YWHAQ, YWHAZ, ZBED5, ZBTB1, ZBTB12, ZBTB17, ZBTB2, ZBTB25, ZBTB26, ZBTB34, ZBTB37, ZBTB43, ZBTB45, ZBTB48, ZBTB7B, ZC3H10, ZC3H11A, ZC3H12A, ZC3H15, ZC3H18, ZC3H3, ZC3H6, ZC3H7A, ZCCHC2, ZCCHC7, ZCCHC8, ZCWPW1, ZER1, ZFAND2A, ZFAND3, ZFAND5, ZFAT, ZFHX2, ZFP1, ZFP36L1, ZFP41, ZFP64, ZFPM1, ZFYVE16, ZHX1, ZIC2, ZKSCAN1, ZKSCAN2, ZMYM5, ZMYND8, ZNF133, ZNF143, ZNF148, ZNF180, ZNF200, ZNF202, ZNF219, ZNF23, ZNF236, ZNF251, ZNF26, ZNF274, ZNF276, ZNF277, ZNF280D, ZNF292, ZNF296, ZNF3, ZNF318, ZNF335, ZNF34, ZNF341, ZNF384, ZNF385B, ZNF385D, ZNF391, ZNF395, ZNF397, ZNF398, ZNF408, ZNF438, ZNF503, ZNF512B, ZNF513, ZNF518A, ZNF524, ZNF532, ZNF543, ZNF557, ZNF564, ZNF57, ZNF574, ZNF579, ZNF581, ZNF609, ZNF614, ZNF623, ZNF627, ZNF628, ZNF638, ZNF639, ZNF641, ZNF668, ZNF678, ZNF687, ZNF695, ZNF7, ZNF703, ZNF706, ZNF709, ZNF710, ZNF74, ZNF76, ZNF766, ZNF775, ZNF778, ZNF786, ZNF787, ZNF789, ZNF821, ZNF837, ZNF846, ZNF862, ZNF875, ZNFX1, ZNHIT2, ZNRD2, ZNRF2, ZRANB3, ZSCAN12, ZSCAN20, ZSCAN9, ZSWIM5, ZYX
